Gene lists read by software from the paper's tables and supplementary files (Rummagene). Names were converted to human gene symbols, whatever the organism studied; row order is not kept.

Genes (18): BAD, ABI1, STAT3, RPTOR, STK3, RB1, MSN, MTOR, AKT1, FOXO1, RPS6KB1, TSC2, PTK2, NOS3, EIF4EBP1, SNAP23, DBN1, FOXM1
Column: 10456_2026_10029_MOESM4_ESM.xls-Sheet0-Supplementary_Table_S3_PTEN_activation_associated_phosphorylated_proteins

Genes (20): NFATC2, ITGB4, NFATC3, SYNJ1, BAD, BIN1, SMAD1, HDAC5, TFEB, EPN1, FOXO1, EPS15, HTT, HDAC4, YBX1, GAB2, NFATC1, MEF2D, STAT3, RAF1
Column: 10456_2026_10029_MOESM5_ESM.xls-Sheet0-Supplementary_Table_S4_Calcineurin_activation_associated_phosphorylated_proteins

Paper: PMC12872783
